Gene lists read by software from the paper's tables and supplementary files (Rummagene). Names were converted to human gene symbols, whatever the organism studied; row order is not kept.

Genes (3): PCSK9 PCSK5 PCSK7
Column: foods-09-00498.nxml--Unnamed_0
Caption: From the results (**Table 1**)  Results from non-negative constrained parallel factor analysis (PARAFAC) model. The scaled residual variance, explained variance, core consistency and split similarities are shown for models having between 1 and 9 components. For presentation reasons, the residual variance is scaled to the maximum residual variancePC1PC2PC31PC4PC5PC6PC7PC8PC9

Paper: PMC7230349
